Paper: PMC538264
Source: Rummagene, which extracts columns of genes from supplementary tables. Genes are given as human symbols even where the study used another organism, and not in the table's order.

Column: 1465-9921-5-24.nxml--Gene_Symbol
Caption: differences in the response to TGFβ among the three groups except for two genes, KIAA0**2**  TGFβ-regulated signalling and ECM/cytoskeletal genes in control and fibrotic lung fibroblastsSignal transductionACVR1ADMAGTR1BDKRB2BMP4DYRK2MLPPLK2RRADSMAD3SMAD7SOCS1SPRY2STK38LTGFBR3TNFRSF1BTSPAN-2Extracellular matrix remodelling/CytoskeletalCOL4A1COMPCTGFCYR61ELNPLAURPLOD2SERPINE1TIMP3TPM1
Genes (26): ACVR1 ADM AGTR1 BDKRB2 BMP4 CCN1 CCN2 COL4A1 COMP DYRK2 ELN PLAUR PLK2 PLOD2 RRAD SERPINE1 SMAD3 SMAD7 SOCS1 SPRY2 STK38L TGFBR3 TIMP3 TNFRSF1B TPM1 TSPAN2

Column: 1465-9921-5-24-S1.xls-Sheet1-Additional_data_file_1_Complete_list_of_genes_whose_expression_is_regulated_by_a_four_hour_treatment_with_TGFβ_in_control_and_fibrotic_fibroblasts
Caption: degradation, cell adhesion and metabolism. A complete list of TGFβ-regulated genes is provided (see **Additional file 1**)  Additional File 1Complete list of genes regulated by a four hour treatment with TGFβ in control and fibrotic fibroblasts This data set contains all the genes up- or down-regulated by a four hour treatment with TGFβ (according to the criteria described in the methods) in control and fibrotic lung fibroblasts. Fibrotic lung fibroblast fold ratios are the average of the fold ratios for lung fibroblasts from idiopathic pulmonary fibrosis and pulmonary fibrosis associated with systemic sclerosis. Genes are sub-grouped into functional classes. Affymetrix probe set numbers, approved gene symbols, gene names and GenBank accession numbers are provided in the table  Click here for file
Genes (119): ACOX3 ACVR1 ADM AGO2 AGTR1 ANKMY2 ATP1B1 ATP6V1G1 AUTS2 BDKRB2 BDNF BHLHE40 BMP4 BPGM CBFB CCN1 CCN2 CDH6 COL4A1 COMP CRY1 CTPS1 DDIT3 DDX21 DKK1 DYRK2 EGR2 ELN ENC1 ESM1 ETV6 EYA2 F3 FAM168A FGF2 FGF5 FOXO1 FSTL3 GADD45B GAS1 GFPT2 GRB10 HBEGF HIVEP2 HMOX1 IER3 IL11 IL1RAP IL6 INPP1 IPO7 JUNB KANK1 KLF10 LRRFIP1 MITF MRTFA MSC NBEA NCOR2 NFATC1 NGF NOP16 NPAS2 NR2F2 NRIP1 NUAK1 PAWR PCDH9 PDGFA PHLDA2 PLAUR PLEKHO2 PLK2 PLOD2 POLR1C PRPS1 PRPS1L1 PTGS2 RAI14 RAPGEF2 RCAN1 RP2 RRAD RRP1B RUNX1 RYBP SAMD4A SERPINE1 SGK1 SKI SLC29A1 SLC7A1 SMAD3 SMAD7 SMC5 SMURF2 SNAI2 SOCS1 SPRY2 SRF STC2 STK38L SUSD6 TCF21 TDG TGFBR3 TIMP3 TNFAIP6 TNFRSF1B TPM1 TSPAN2 TXNIP UAP1 VEGFA VEGFC ZEB1 ZFP36L2 ZNF365
